Paper: PMC11443889
Gene lists read by software from the paper's tables and supplementary files (Rummagene). Names were converted to human gene symbols, whatever the organism studied; row order is not kept.

Column: 13019_2024_Article_3110.nxml-Table_4-DDOST
Genes (16): HNRNPU OTUD5 ETNK2 HPCAL4 EIF4G3 NMNAT2 FOXJ3 ZFYVE9 NDC1 CSF1 AGO1 PTP4A1 PHACTR4 OTUD7B RAB3B KPNA6

Column: 13019_2024_Article_3110.nxml-Table_4-GABPB2
Genes (16): MDM4 PAFAH1B2 CACUL1 RNF121 SFT2D2 ETS1 PHB2 MECP2 LPCAT3 MTCH2 RASGEF1A PALD1 PIP5K1A CBL WAC BET1

Column: 13019_2024_Article_3110.nxml-Table_4-HDAC7
Genes (16): GPRC5A TRHDE AEBP2 SMUG1 HMGA2 TNPO3 ANKRD52 HSP90B1 SMARCD1 MBD6 ZFHX2 RAB9A ATP2B1 EIF4B MSRB3 PABPN1

Column: 13019_2024_Article_3110.nxml-Table_4-BCL2L2-PABPN1
Genes (16): SRRM2 PEG10 COL1A1 NPTX1 GGA2 VPS4A CDK16 CYTH1 CHD3 NUTF2 CPD CARHSP1 MYO18A SF3B3 FBXL19 ZNF48

Column: 13019_2024_Article_3110.nxml-Table_4-PSMD11
Genes (16): CSF3 ONECUT2 ZBTB7A DYNLL2 NFIC SYDE1 ZNF146 NFIX CALM3 EFNB1 PRR12 TMEM178B UPF1 MBD1 IGF2BP1 UBE2Z

Column: 13019_2024_Article_3110.nxml-Table_4-SUMO1
Genes (16): B4GALT5 AZIN1 CELSR3 ZBTB20 TMEM164 FOSL2 ABI2 NABP1 MCAT SREBF2 PISD CNBP APP CDC42EP1 STEAP3 TNRC6B

Column: 13019_2024_Article_3110.nxml-Table_4-PIK3CB
Genes (15): ADAM19 SPARC EFNA5 IPO11 SEC22A SSR3 NFIB UBE2D3 NUDT3 TRIM71 CSNK1A1 ATP13A3 MXD4 C7 PCNP
